Gene lists read by software from the paper's tables and supplementary files (Rummagene). Names were converted to human gene symbols, whatever the organism studied; row order is not kept.

Genes (384): ERCC5 BLOC1S3 GUCY2D OCA2 NYX TBC1D20 TEAD1 DOCK6 NMNAT1 CFAP418 ALG3 NRL PGK1 CACNA2D4 IFT172 IKBKG PEX1 TREX1 ITM2B XPA ERBB3 PITX3 VCAN PLA2G5 NPHP1 USH1G KRIT1 CYP4V2 AGXT MYO5A CNGB1 RD3 TYRP1 BBS9 BBS2 PEX7 TSC1 DTHD1 OPN1SW OPA1 TMEM138 CNGB3 SLC7A14 CFH TTC8 TCTN3 UBE3A ATOH7 PDE6G CDHR1 ZNF644 NEK2 ADGRV1 RP2 TMEM216 TUB CAPN5 SEMA4A CRYGC RBP4 GDF6 HGSNAT INVS ATXN7 TMEM237 MTRFR ERCC3 AP3B1 PLK4 SAG PDE6H LOXL3 PTEN COL9A1 NEUROD1 ARHGAP31 CEP164 PEPD TTR TRIM37 LUM FSCN2 PDE6B LRAT SLC38A8 FKTN RAB28 RGS9BP PON1 PORCN DTNBP1 PAX6 PDE6A COL1A1 PRPF3 P3H2 PEX6 COL11A1 CLN5 CRX MKS1 PDE6D POC1B GNPTG APC KIZ BEST1 DRAM2 HK1 PDZD7 MPLKIP GUCA1A LARGE1 GRM6 KLHL7 NDP BBS1 STRA6 PCDH15 C2 SLC39A5 CLCN7 CHM ABCA4 MEF2C WDPCP HMCN1 COL4A1 VSX2 ATR PANK2 AHI1 AIPL1 GNAT1 COL4A3 OTX2 COL18A1 ELOVL4 CST3 CC2D2A CHD7 EPM2A YAP1 ABCC6 NR2E3 SEMA3E CHMP1A CFB ADAMTS18 TRPM1 CTSH SDCCAG8 POMGNT1 IFT140 EMC1 IDH3B PNPLA6 FBN2 C1QTNF5 UNC119 CEP41 MVK RGR B3GALNT2 PRPS1 CA4 RPGRIP1L HESX1 RP1L1 PIEZO2 EYS COL2A1 RAB18 RAB3GAP1 VHL NPHP4 RPE65 PRPH2 CISD2 HTRA1 HPS3 HPS6 IMPDH1 RHO TUBGCP4 RS1 ACVRL1 TOPORS ARMS2 HPS4 ALDH3A2 TUBA8 LRMDA ARL6 CDH23 GPR143 BBS7 RXYLT1 CP SLC24A1 ALMS1 ACOX1 FAM161A TSPAN12 WDR19 ARL2BP AAAS KCNJ13 PQBP1 GPR179 TLR4 TYR RDH12 EIF2B4 EIF2B5 LCA5 CEP250 CNNM4 FKRP IMPG1 TGFB1 TMEM126A IFT27 PRCD LAMA1 TACO1 RAX2 TTLL5 PRPF4 CACNA1F PPT1 LRIT3 WFS1 GP1BA RDH5 SPATA7 UNC45B HPS1 RPGR USH1C HMX1 EFEMP1 RGS9 COL4A5 CLN3 MERTK PRPF31 BBIP1 OPTC GUCA1B VPS13B OPA3 PCYT1A RDH11 TULP1 RPGRIP1 KIAA1549 USH2A RIMS1 NR2F1 LRP2 PRPF8 IQCB1 BRAF COL11A2 OPN1LW FXN LAMB2 RAB3GAP2 RRM2B CDH3 TRIM32 DHX38 KCNV2 FBLN5 CEP290 BBS5 LRP5 PROM1 APOB ERCC8 SRD5A3 PRPF6 DMD CNGA3 JAG1 MAK ZNF513 TNFRSF11B FLVCR1 CLN6 SALL2 RB1 ANTXR1 ZNF408 OFD1 SLC45A2 HPS5 UCHL1 TP53 HARS1 COL9A2 SNRNP200 PEX5 ERCC6 LZTFL1 ATIC PEX2 RBP3 PRSS56 ERCC2 GM2A MSX2 HEXA SCO2 TUBGCP6 ROM1 MITF PCARE TLR3 CSPP1 LRPAP1 CRB1 ACTA2 RP9 OAT INPP5E WHRN TSC2 TIMM8A BCS1L TIMP3 PITPNM3 PEX14 NBAS PDE6C MYO7A PIGL KIF11 ADGRA3 MTTP ADAM9 UBE3B TPP1 CLRN1 CLDN19 TTPA BBS4 CIB2 CERKL RLBP1 RP1 OPN1MW CFAP410 ABHD12 CNGA1 TUBB2B BBS12 PHYH CABP4 TGFB3 C3 DHDDS KIF7 ACBD5 FZD4 TGFB2 MFN2 ARL13B RPIA ZNF423 MFRP TUBB SOX2 BLOC1S6 ATF6 GNAT2 SIX6 GRK1 MKKS IMPG2 PAX2 BBS10 NPHP3
Column: Table_1.XLSX-Sheet1-Supplementary_Table_1_Gene_list_of_the_target_exon_sequencing_panel
Caption: al., 2015; Wang et al., 2019. The genes of target panel are listed in **Supplementary Table 1**  Click here for additional data file

Paper: PMC8267009
